Gene lists read by software from the paper's tables and supplementary files (Rummagene). Names were converted to human gene symbols, whatever the organism studied; row order is not kept.

Genes (26): ACTB ACTG1 ACTG2 ACTR1A BAP1 CDH8 COL3A1 COL5A2 CUL1 GOT1 KDR KIT MXRA5 NF2 NFRKB NOD2 PIK3CA PIK3CB PSMD13 RAPGEF6 RDX SETDB1 TAOK1 TP53 TXNRD1 XRCC6
Column: cancers-12-02454.nxml--Gene
Caption: with e-MPM with the intent of defining the existence of a biph-MPM genetic signature (**Table 2**)  Comparison of genes mutation frequencies in epithelioid and biphasic mesotheliomas. WT: Wild TypeACTBWTMutatedACTG1ACTG2ACTR1ABAP1CDH8COL3A1COL5A2CUL1GOT1KDRKITMXRA5NF2NFRKBNOD2PIK3CAPIK3CBPSMD13RAPGEF6RDXSETDB1TAOK1TP53TXNRD1XRCC6mutated genes/patientMean (SD)

Paper: PMC7563974
